Paper: PMC7200153 (part 2 of 2)
Gene lists read by software from the paper's tables and supplementary files (Rummagene). Names were converted to human gene symbols, whatever the organism studied; row order is not kept.

Column: elife-55692-fig1-data3.xlsx-Feuil1-hgnc_symbol
Genes (491): APEH ZNF316 SDF4 ALDH3B1 ITGAX WDR91 FPR1 SF3A1 FKBP15 H1-0 TBXAS1 PLIN2 EDF1 ZSWIM8 TTLL4 SIGLEC15 MYO18A CES1 CTSK RING1 C3 ABCD4 PPRC1 TBC1D2 FLOT2 SLC1A5 OAZ1 USP13 SCD BRD8 APBA1 PPIF ABHD4 SQSTM1 PLEKHM1 MRPL49 PDCD1LG2 C1QA LRPAP1 LITAF GNAI2 GLB1 FERMT3 PRXL2B GRAMD1A PNMA1 SLCO2B1 ASB6 RNH1 EEF1A1 ADTRP HLA-E SLC50A1 HPS4 PHACTR1 NFE2L1 AP1M1 SRC DBI BHLHE40 VNN1 PLD3 BMF SNN NCOA4 DHRS7B RAB20 CEP250 RPL8 STK40 ATP5MC2 GGA1 PLD2 HLA-DRB1 STEAP3 TRAPPC2L SNCA WLS CLU CLN8 DPEP2 PIP4P1 C1QB ARAP1 BCL11A SLC15A3 C3orf18 SLC47A1 ARRB1 INPPL1 GJB2 PCK2 RAB11FIP1 SYVN1 P2RX4 SLC37A4 ZDHHC3 RPS9 DHCR24 CNTROB RASSF4 LSM10 NECAP2 DCAF7 SIRPA EIF2D CYB5A UAP1L1 SLC38A12 HLA-DPB1 ADH5 ACAA1 ZNF385A STAT5A SIRPB2 SLC43A2 JAML EZH1 PHF1 ACSF2 ASB1 PIK3IP1 PRPF6 RAB1B MRPL14 CANT1 RAB32 SLC61A1 VMA22 CXCR4 GPX4 MMP14 TMEM138 SIDT2 MNMIP1 GK TMEM273 SLC9A9 CDA TCF25 PISD CPSF7 RILPL2 NADSYN1 SERF2 PTK2B ARHGEF11 HLA-DRB5 GAS7 GSTP1 NCF4 TGIF1 ACTN4 MAP7D1 ACSS2 FBRS AP2M1 ITPR1 SLC6A16 FHIP1B TBC1D13 SLC38A7 APOE SH3PXD2B SLC29A1 PPARA CHMP2A GRN GTPBP1 KMT2D IGFBP4 SYNGR2 ALDOA MICAL1 CSF2RA VPS53 FXYD5 COX4I1 USP21 IMPDH1 KIF16B CCRL2 IFFO1 AHNAK2 MAF1 ZNF589 CD40 DDHD1 ITGB2 DCTN1 RPL37A LSS POR IL1R1 RPL41 VAC14 OAZ2 GM2A KLHL21 SERINC5 PKD2L1 LGALS3BP SLC35B2 MANBA SYK TAFA4 ZMIZ2 PADI2 GAB2 EPB41 SLC9A1 SOD2 AMFR DUSP10 CAPN1 PLD1 HS3ST2 EPAS1 RPL18 ABCC5 ANGEL1 TLR5 DYRK4 STARD9 TRMT112 RPL32 IRF8 GNAS HPS1 PRAM1 RPUSD3 PLXNB2 CYB561A3 UROD PIM2 PLEKHM2 CD48 GBA1 GGA2 THOC5 MGAT1 PDAP1 NFKB2 HLA-C FCMR TEF PPFIBP2 CYC1 DDOST MPP1 SLC2A5 HLA-A DHCR7 LDB1 MGAT4B RPS29 CD300LF PER3 SULT1C2 RANBP10 HLA-DMB FUCA1 GRINA TUBGCP2 KCTD7 CAMKK2 TDRD9 CCDC93 TK2 GPR85 PKD1L1 ENOSF1 PLAU RETREG2 ATP6V0A1 PSEN2 TP53INP2 KLHL12 HERPUD1 DNASE2 ABHD6 TMEM140 FTH1 TUFM IGF2R CR1 GPAT4 YIPF3 NPL GPSM3 MARCHF8 AIFM2 CYBC1 INPP5K IL3RA JOSD1 SYS1 COLEC12 AP5B1 VWA5A ATF6B PIP4K2B ERG28 CAMK1D SYNE1 MMP9 IRAK3 PLTP PNPLA6 CLEC12A MPP7 FAM50A DNAAF9 KDM5B PEBP1 TOR3A PSMB4 FLCN PAQR8 PGPEP1 FADS1 CMBL TSPAN14 CDS2 DEF8 MCRS1 PKD2 SLC46A3 BASP1 CYB5R1 CDIPT KDELR1 KLHL36 TPRG1L TTYH2 SLC2A3 TMEM214 KLHDC8B ARFGAP2 RAB42 GPNMB SCARB1 ADGRE3 HOMEZ CD59 PIM1 TNFAIP2 CD37 GSK3A AAAS TFEB NFAM1 APH1B AARS1 ALOX15B C19orf38 CCDC149 PPP2R1A ZBTB4 VNN2 ING4 CCDC69 CLMN KLHL6 TALDO1 ARL11 HIVEP1 WDTC1 MTCH1 LIMK1 DOK3 SLC11A1 TMEM86A LGMN SDC4 LILRB4 PSMD4 DHRS4 ZNF76 SPATA12 SVIL EPHX1 LY6E AKT1 TXLNA PNKD SLC25A6 SPINT2 GLB1L TOM1L2 AKT2 PREX1 RALGDS PGD ATXN7L3 SUSD6 BRI3 VAV1 USP36 CBX6 AKR1A1 KIAA0513 TM9SF4 RPS6KA2 NCS1 SLC35F6 ZFYVE26 SGPP2 HTRA4 PSMB7 CDK4 U2AF2 FTL RAB9A REPIN1 PLXND1 PLPP3 CCDC9B AKR1B1 ELOVL6 CTDSP2 ZNF318 AGAP3 CTSA SREBF2 PMP22 SLC18B1 TRPM2 GSDME ULK2 PIK3R5 APMAP AMZ1 PIGS LGALS9 PTPMT1 NDRG1 PHYKPL SLAMF8 SAP130 LILRB3 FAH ARPIN MAN2A2 SLC25A26 KCNMA1 SNX8 P2RX7 ATP6AP1 CST3 ACIN1 ADIPOR1 WIPI1 EMP3 NQO2 ATF4 MAST2 CYP27A1 SCAMP2 MFSD12 BAX SLC29A3 MTHFR UBA1 KCNE3 RPL11 CTNNBL1 SEPHS2 GNPDA1 HLA-DQB1 ANXA6 LDLR HCK NPC1 CD99 CD2BP2 ESYT1 ATP6V0B KCNJ5 NUCB1 NEU1 BAG6 WDR6 VAT1 ERGIC3 ADCY3 TKT HLA-B UCK1 HES2 ZDHHC7

Column: elife-55692-fig5-data5.xlsx-Feuil1-ensembl_gene_id; elife-55692-fig5-data5.xlsx-Feuil1-hgnc_symbol
Caption: TB patients. Following treatment, only RIF and PZA significantly modulate gene expression in macrophages. **5**  Regulated genes naive macrophages upon PZA treatment.FDR < 0.05
Genes (11): TLR8 RNF13 CYBRD1 FCGR2B TUBA1A CREBL2 MMP19 ARHGEF6 FGL2 SPOCD1 PTAFR

Column: elife-55692-fig1-data1.xlsx-Feuil1-ensembl_gene_id
Caption: a control. The expression of 579 genes was affected by BDQ (FDR < 0.05, **Figure 1—source datas 1**)  Genes whose expression is upregulated in naive macrophages upon BDQ treatment.FDR < 0.05
Genes (180): CTSC ARAP1 FDFT1 FUCA1 MPP7 KDSR CTSS TLR5 APMAP PLPP3 ADGRE3 WASHC2A HPS4 RNF144B NQO1 DNAAF9 NPL CYBRD1 TKT ATP6V0A1 PKD1L1 PLD1 HERPUD1 EPHX1 SVIL PYGL CR1 VMA22 MANBA CDS2 CLU SAT1 ZNF589 DNASE2 HES2 SNX27 APOL4 CXCR4 SCD EPB41 PIK3R5 STK38 ABHD5 CLMN GNPDA1 RNF130 SCARB1 CYB561A3 CCNG2 WASHC2C SLC7A11 RAB42 TOR3A AHNAK2 HEBP1 TESK2 VPS26C CYB5A LGMN SULT1C2 RPS6KA2 TUBA1A PADI2 SEL1L3 GLB1 VWA5A KCTD7 CXCL8 PDCD1LG2 ZDHHC7 ZBTB4 BASP1 HTRA4 GLUL TGFA HS3ST2 ADA2 NPC1 VNN2 DDHD1 PIM1 IDH1 HSPBAP1 GPNMB MPP1 PGD FADS1 TRIM25 UAP1L1 KLHL6 ALOX15B GSDME B4GALT5 PLIN2 WDR91 FIG4 PAM HMOX1 LYZ TFRC TMEM138 ASRGL1 GDE1 TTYH2 ARPIN SYS1 VPS8 CTSK KCNE3 MTHFR PIK3IP1 CCDC93 CYB5R1 JAKMIP2 RAB11FIP1 CASP1 IL1R1 PNPLA3 ZFYVE26 KCNMA1 GGA2 DYRK4 STAT2 WIPI1 DUSP10 RAB32 LITAF AKR1B1 SIGLEC15 SEPHS2 ABCC5 GLA ALDH1A1 JAML RDH11 HLA-DMB CD300LF KIAA0513 PDE4DIP TNS1 NCOA4 MARCHF8 KCNJ5 CD59 HEXA HLA-A TMEM86A RAB9A CYTH1 TNFAIP2 ANXA6 CXCL2 GALC SMAP2 PER3 CMKLR1 LTA4H MRC1 ADH5 PAQR8 PHACTR1 SLC46A3 LSS CRIM1 KDM5B TBC1D2 GK SGK1 ADIPOR1 NOTCH2 CES1 PITHD1 CLEC12A VNN1 TTLL4 SLC18B1 PMP22 COLEC12 SLC47A1 HLA-C

Column: elife-55692-fig1-data1.xlsx-Feuil1-hgnc_symbol
Caption: a control. The expression of 579 genes was affected by BDQ (FDR < 0.05, **Figure 1—source datas 1**)  Genes whose expression is upregulated in naive macrophages upon BDQ treatment.FDR < 0.05
Genes (181): PITHD1 VNN1 KDSR STK38 TUBA1A DNAAF9 SCD NPC1 STAT2 RDH11 RAB42 PDE4DIP GPNMB MTHFR FDFT1 WASHC2C ABHD5 PHACTR1 DUSP10 CCDC93 PLIN2 ZFYVE26 HTRA4 CYB561A3 APMAP TFRC TLR5 LITAF VPS26C ALDH1A1 TNS1 ARPIN CD59 HLA-DMB KLHL6 PMP22 CDS2 GLA KCNJ5 HPS4 CYB5A FADS1 KDM5B TESK2 ZBTB4 SLC7A11 HEXA FUCA1 SVIL CTSC CTSS GNPDA1 HSPBAP1 BASP1 RAB32 ABCC5 SOD2 JAKMIP2 TMEM86A PGD WDR91 ADH5 VNN2 IL1R1 NPL SAT1 CLMN PNPLA3 SCARB1 ZDHHC7 CD300LF CYTH1 FIG4 CMKLR1 VPS8 LYZ EPHX1 GDE1 SGK1 MPP7 PLD1 SEPHS2 RAB11FIP1 PKD1L1 GSDME TTYH2 CASP1 ALOX15B MPP1 ADIPOR1 CTSK HLA-A LGMN IDH1 CXCL8 CXCL2 DYRK4 CCNG2 SNX27 CYBRD1 PLPP3 NOTCH2 ANXA6 WASHC2A GK RNF144B HERPUD1 KCNE3 CES1 ATP6V0A1 CRIM1 TNFAIP2 B4GALT5 SLC18B1 HS3ST2 AKR1B1 AHNAK2 NQO1 TKT GALC GLUL SLC47A1 TTLL4 RNF130 APOL4 ADGRE3 UAP1L1 CLU KIAA0513 MRC1 EPB41 TBC1D2 DNASE2 PYGL PDCD1LG2 RPS6KA2 RAB9A LSS TRIM25 CXCR4 JAML CLEC12A PIK3IP1 ASRGL1 HMOX1 ZNF589 CYB5R1 SIGLEC15 KCNMA1 NCOA4 ADA2 PIM1 PER3 KCTD7 GGA2 VMA22 PAM TGFA PADI2 MANBA MARCHF8 SLC46A3 CR1 WIPI1 SULT1C2 COLEC12 PAQR8 VWA5A DDHD1 ARAP1 LTA4H SEL1L3 PIK3R5 HES2 HEBP1 TMEM138 TOR3A GLB1 SMAP2 SYS1 HLA-C

Column: elife-55692-fig1-data2.xlsx-Feuil1-ensembl_gene_id; elife-55692-fig1-data2.xlsx-Feuil1-hgnc_symbol
Caption: concentration detected in the plasma of TB patients treated with BDQ (Andries et al., **2**)  Genes whose expression is downregulated in naive macrophages upon BDQ treatment.FDR < 0.05
Genes (383): RRM1 KIF21A FAM107B PPP2R2A BARD1 GCLC CRYBG1 CMTM6 AP4E1 DDX18 CTNNAL1 CCNA2 HDAC9 ATL2 CCT6A SLC30A1 PRELID3B SERBP1 NUP160 YWHAQ LIMA1 ARPC2 DDX21 HAT1 ASCC3 SEL1L GREM1 KLF10 ZNF714 MCM4 PAICS ZNF367 ST8SIA4 WDR3 ACSL4 ELOVL7 NRIP3 BRIP1 TNFRSF21 PRKCA POGLUT3 WEE1 NUP205 HSPD1 LMNB1 RADX VWA8 PAQR5 GNL3 UBR7 HAUS1 TNFAIP3 SPP1 SACS GINS1 DLAT ASAP1 HSD11B1 KANK1 YWHAZ RANBP1 ME2 NUP155 SPOCD1 TCERG1 CAND1 SLC39A8 FBXO5 ZNF706 LPCAT2 KIF15 ABHD2 RNF128 SPRY2 TPM4 SLC1A4 RUBCNL MRPL3 ENTPD1 EIF5B IKZF1 ATP7A FANCI TPM3 CDC6 HSPE1 UCHL5 DARS2 DEK RRM2 MRPL1 RAI14 GSPT1 LPL FABP5 ADO RAN GEM HNRNPDL SERTAD2 FBXO38 NES KIF20B NDP YWHAH NDUFS1 BRIX1 NEDD9 GDAP1 HPGD CDC73 ZWILCH SCG5 ATAD5 SLC8A1 NCEH1 SPRED1 NAA25 PPAT OTUD4 ZNF93 SEH1L TUBGCP5 GPD1L MTREX CAB39 BRCA2 RASGEF1B PLEK HIVEP3 ACTG1 GFM2 EXOSC9 MIOS TIMP3 EGR2 ELK3 SRSF3 FAM13B SKIL ZNF146 GALNT12 TOB1 ATF3 PRIM1 TRMT10C SLC16A1 TNFRSF11A MRPL42 HMMR PMAIP1 TOP2A USP1 PLS1 ARHGAP11A MEF2A CDC50A ST3GAL5 HYCC1 PRKAA1 GBP1 NUSAP1 TSC22D1 NAA15 INIP FOS BZW1 CXXC5 SASS6 RGCC LDHA MESD ASPH DYRK2 NCAPG2 TOPBP1 NOLC1 ATP13A3 SLC38A2 LCP1 TIGAR MTAP LRRC28 HNRNPLL ABCG2 SMC4 TRIAP1 SNRPF SYNCRIP SLC4A7 NOL11 RFC3 RASL11B KNTC1 UBASH3B FHL1 HEATR1 HNRNPA3 CYCS ERMP1 FILIP1L COL22A1 PIGX RGS20 TMEM43 RPS6KA3 DSE NCAPH IL1RN MAD2L1 TMPO RBL1 NIFK MYCBP ABCB10 GMPS INHBA ANP32E MYO1E GXYLT1 OGFOD1 POLA1 MSH6 PLK4 NUCKS1 GPC4 FAM120A CDC123 ATP1B1 CCND2 MSH2 TNFSF14 PSIP1 SH3GLB1 RAP1GDS1 SDC2 ATR ATAD2 FASTKD1 TCP1 KCNJ2 PTPRE CSE1L HSPH1 CCND1 SMC2 IPO5 ITGB1 ABCE1 OPA1 SCARB2 NDUFAF6 VCAN DUSP6 HOMER1 UBA5 CCNB1 FBXO45 TRA2B ZBTB21 ADAM12 DIPK2A DEPDC1 NUMB KCNJ1 LONRF1 PHLDA1 KLF9 MYOF NUCLEOLIN FGL2 INTS2 PODXL PPP6R3 AKAP5 LARS1 SORBS1 LTV1 NOP58 CENPK SNRPD1 PGM2 ELOC FLT1 ROCK1 DHX15 NOC3L CYP19A1 FH CALM2 GFM1 DCUN1D5 CKAP2 STIL HPRT1 IPO7 F3 TACSTD2 HRH1 ARHGEF3 DDO FUBP1 WDHD1 CDK14 UBE2N SUB1 LBR FGD4 NETO2 YWHAG NUP88 NR4A3 SH2B3 LRP12 FARSB CCT2 METAP1 CHD9 CEP55 UBE3C ACTR2 DOCK10 RASGRP1 BRCA1 CDK1 KPNA2 TLR1 RASA1 SPATA13 FAM111B RIN2 MYC ID2 CENPE SRSF1 MIMS1 PPP2R3A ATL1 ACADM SFXN1 OCSTAMP SHCBP1 ZC3H15 NCAPG ATP5MK NDC1 NDUFB6 TTK PSMD12 BAZ1A RMI1 GPAT3 PNPT1 SGMS2 LHFPL2 ALCAM TAF13 MAP4K3 GCNT1 RGS1 FLRT2 POLQ RBBP7 ACTR3 CA2 GLIPR1 PRKACB AMD1 RNF19A CENPN PPARGC1B DEPDC7 H2AZ1 PLA2G4A PPIL1 KIF11 FASTKD2 CLDN1 HNRNPH1 HNRNPR PRKDC PCNA EIF4E

Column: elife-55692-fig5-data3.xlsx-Feuil1-ensembl_gene_id; elife-55692-fig5-data3.xlsx-Feuil1-hgnc_symbol
Caption: Differentially expressed genes in naive macrophages upon RIF treatment.FDR < 0.05
Genes (431): ALDH5A1 VCP TCF19 BLOC1S5 KIF15 ATF5 CCSAP EVL RASAL1 HSP90B1 CDK2AP2 TYMS HVCN1 AARS1 SIRPB2 KCTD15 LRRC28 PHTF1 TMEM63A CTNS VASH1 RNF20 FBXW11 SLC2A3 CLIP4 RNF125 SACK1H PRKCD MANF PHLDA1 KIAA0232 CD63 LILRA2 DNAJB11 HSPA5 ARHGEF17 ARHGEF28 H2AZ1 RBL1 MCM2 SUCNR1 RFWD3 ME1 RBBP7 ZGRF1 CHAF1A UGCG AMD1 RPN1 PLA2G15 ATG7 MSH6 CD22 MSC SOX4 ZNF366 FN3KRP MCOLN1 HMGB2 ATXN7L1 DSN1 MICA SHCBP1 FGL2 GREM1 TBC1D2B SERPINE1 DPYSL3 GSR KIF11 RASL11B TTLL4 ATP1A1 NCAPG SLC41A2 M1AP OGT FAM20C ADGRA3 KIFC1 LTA4H KRCC1 CYP27B1 ATAD2 NCAPD2 CDCA7L ANKRD29 ATF4 CTSB PHOSPHO1 NQO1 ESCO2 AOAH SLC30A5 LDLR HHAT ZWINT ABCG1 SMC4 SLC51A SDS DNASE2B TTF2 POR CERS5 LGMN VWA5A MTARC1 CLSPN FKBP15 ME2 CORO1C ARHGEF6 PTGS1 CENPM DDX1 YARS1 SYVN1 E2F2 CD36 TSPAN17 MMS19 SLC25A30 KNL1 ARRDC4 TBL2 CDCA5 SLC27A3 RGS2 UHRF1 NDRG2 PRR11 CDCA7 MIS18BP1 NFATC2IP PBXIP1 LRP8 MTF2 ZNF711 HSPG2 IL1RN PPT1 NCAPD3 NASP GALNT12 CDA CRELD2 PVR FANCD2 THOC5 ACTB SNX9 HYOU1 MCM4 ANLN ENDOD1 USP13 ACSL3 IFITM10 WDFY1 NCF1 NSD2 ANGEL1 HK3 MELK NCAPG2 HEBP2 SLC39A13 PDCD4 PRPF6 POLQ SARDH ERP44 LRP12 SLC31A1 HACD4 ASPH AFAP1L1 POLE CEP128 AMIGO1 BUB1B ZNF367 MPND TGFA SYTL1 CDCA8 MBNL3 SLC8B1 PDIA3 GNPDA1 DAPK1 CEMIP2 ALPK1 FAM111B PLK1 S100A16 EBPL DBN1 FANCA C1RL ZNF365 MPZ ASNS DNAJA4 INPP5D GFPT1 GCLM DESI1 MSH2 NUSAP1 MYBL2 NADK ETHE1 TMEM114 CAPN11 GBGT1 SLC7A11 KIF22 TFG CHD2 BRIP1 RCBTB2 PARP1 SLC40A1 CTSS KEAP1 RRM1 CYB561D1 PLCG1 PEX14 CCNA2 CTSK MCM3 C3 CCNB2 SEPTIN8 PRC1 ZMYND8 CAPZB STMN1 MYH10 PSMD6 ANXA1 OSGIN1 CYGB ABCA1 DHCR7 NMT2 CFAP44 TPX2 TK1 RPA1 DUSP5 HSPA9 PLXNC1 ESYT2 BUB1 WEE1 PHF19 CHAF1B KLHL42 FADS2 KIF4A SMOX USP1 SLC45A3 TOP2A HELLS RHPN1 PSMD1 SLC1A4 NUMB CH25H DNMT3B KIF2C GINS2 MTMR1 SLC7A5 HSPA1A ROGDI SCD BID SCG5 DHFR AURKB CNTRL ACO1 CA2 RAD54L TMEM163 SESN2 DARS2 ABLIM3 EXO1 CCDC14 MYBPH GPT TCP1 TXNRD1 HFE WDR76 RBM3 HSP90AB1 GAPDH CANX PSMB2 CALR RFC3 HMMR RNASEK SLAMF8 GBE1 HNRNPDL NAGK SPATA13 IL4R CHI3L1 CSF1 SEMA6B CENPU MKI67 PTX3 BCAR3 MCM7 CDC6 SLC6A7 LAIR1 DHRS11 MAPKAPK3 MCM6 PLS1 PCMTD2 FLRT2 CDKN1A SQSTM1 DHRS1 SNX1 PAQR8 KNTC1 ZNF629 FLOT1 ATP1B2 FABP4 ENPP2 RFC4 PASK CDK2 GPNMB NINJ1 ARFGEF3 SMC2 CISH AHRR STARD4 GPR141 FANCG ZNF697 EEF1AKMT3 TMEM135 RFC2 CSF2RA CYB5A B3GLCT FKBP4 DGLUCY CENPE PCK2 GSN PTPN22 ITGA5 CAT MCM8 PSMD3 BIRC5 SLC44A2 SLC35B1 MCM5 RRM2 PKD1L1 RFLNB ARHGAP25 CR1 RDH11 COQ8A LPIN1 DEGS2 AP1M2 EZH2 NOTCH3 SH2D3C C2orf92 NUP210 FOXM1 CENPF ARAP1 DTL TIMP3 IL4I1 XBP1 SKP2 DDIT4 CCNE2 CYTH4 FHL1 PARVG TDRD9 ABCC5 GJB2 E2F1 CCNY NCF2 CCT3 SDC3 FEN1 CCNE1 NBEAL2 INSIG1 ZFYVE26 SLC16A10 RIT1 MICAL1 TMEM97 CDK1 MYD88 STX4 SMARCC2 SLC29A1 RILPL2 PIK3R5 PADI2

Column: elife-55692-fig5-data2.xlsx-Feuil1-ensembl_gene_id
Caption: Differentially expressed genes in hk-MTB stimulated macrophages upon RIF treatment.FDR < 0.05
Genes (538): MMS19 PLA2G15 LRP8 CDCA5 GATM USP13 USP6NL CDCA7L ME1 VSIR JAML MAGT1 ZNF697 NTHL1 PTPRM H6PD SOAT1 CORO1A ARHGEF17 SLC25A4 SLC8A1 TARS2 CHUK GOLGA3 MFSD2A POLD1 FLOT2 TOX4 CD36 NCDN STARD4 TTC9 MLH3 OXNAD1 SEC24D CSPG5 TMEM114 STRAP SAMM50 MYD88 CCT3 SDS BCL2A1 ARHGEF28 TBC1D2B PPP1R15B SLC5A3 SEMA7A NEK6 IRAK1 ITGAL ZNF618 ZNF365 SIRPB2 FKBP5 MIS18BP1 POR RNF144B TSPAN32 MCM4 DDX11 RPS6KA2 RTN1 SDC1 POPDC3 PLD2 SCD TSPAN17 ORAI2 SLC1A4 HK3 UBAC1 NCF2 SYVN1 PDIA4 GPR141 TCF19 SLC2A3 SLC44A2 NANOS1 IST1 EPB41 ATAD2 ASPH ACSL3 DYNLT2B PSTPIP1 SLC35F6 CAT TXNRD1 SACK1G SH2D3C SLIRP CAPN11 RAB20 DTL PSMB2 VCP NRROS RAD54L DGKG TNFRSF21 AP1M2 MICA CALR MCM7 COQ8A CARMIL3 ATXN1 VWF ACSF2 DTNA MBOAT1 TMEM126B LOC102723475 ATP1B2 TUBA1A PRRC1 NDRG2 FICD GLT1D1 GFPT1 STOX2 OBSL1 RIOK3 CHD2 DNAH1 NUDT16 DOK1 ROGDI ARHGEF6 AOAH ALDH1L2 SNX9 CAPG SEC61A1 DNAJB9 RABEPK HTRA4 HCK CSF1 DESI1 CPEB1 SPATA13 CD180 C2orf92 ACADSB ACAA1 SLC25A20 EML3 LDLR MNDA RUNX1 MGST3 INPP5D PADI2 GREM1 ARHGAP25 MICAL1 PDIA3 GCLM CTSH SKA2 FLNB LGMN ARF4 ALOX5AP GANC ARHGAP5 OGFRL1 MPND SNX20 PTAFR MTMR1 GBE1 AMPD2 PPOX ELOVL5 SLC25A30 UQCRC1 SLC16A10 USP4 CSF2RA BBS10 HHAT GSR VMA22 CALCOCO1 ACP3 SLC7A11 CERS5 ACAA2 CA2 HVCN1 MRNIP DUSP6 NDUFV1 CTSB IMPA2 SLC30A5 GCHFR PBXIP1 THOC5 CD59 BCAR3 TMED2 ELOA IGFBP6 ARHGAP15 ADAP2 PTPN22 OSGIN1 ARAP1 UGDH DAPK1 CAPZB NUP93 ENGASE DRAXIN ARGLU1 BCL7C CYSLTR1 MINK1 VASH1 PLK3 PPIH RCBTB2 SYP SYNGR1 WDR74 LRP12 CTSL MAP3K5 SLC8B1 KATNAL1 M1AP PLAU MTCL2 DNAJA4 EPB41L2 MAP3K11 AKAP11 DNASE2B TLK1 CNIH1 ALDH5A1 NRCAM E2F2 ARRDC4 PARVG RAP2A PARP1 PRKCD DHRS4L2 NUMB UCP2 GCA SLC39A11 B4GALT5 XPOT SLC39A13 KDM5D DDIAS LACC1 CES1 PGM5 TMEM135 GINS4 KIF3B AKAP5 TFDP2 MMP12 SLC51B DDX1 ABCC1 SERPINE1 MCM10 NDUFS6 SLC16A6 TGFBR2 TCEAL4 GLIPR2 RRAGD TPD52L2 GJB2 C11orf21 PGM2 ACACB COMMD1 ABHD5 WTAP PCK2 FASN ST6GAL1 MYBPH SLC6A7 NAGK IFI16 ERCC1 PSMD1 BASP1 SLAMF8 MCM3 SLC29A1 TDRD6 ATF5 MANF SLC1A7 SEMA6B NPLOC4 MUS81 KANSL3 MCM2 DNMT3B TACSTD2 NFAM1 XBP1 FKBP15 NADK CYB5A SLC51A KCTD15 C5AR1 TP53I3 CPM NFE2L1 CPED1 SYK CNIH3 ZDHHC19 DYNC1H1 ELP2 PRR11 ESYT3 GPAT2 FAM20C MGLL RNF167 GNPDA1 RB1 ACAT2 MCM5 HS6ST1 IL18BP CTSS NDUFB6 OAZ2 KIF18B PTPMT1 SIGLEC7 SMC2 TENT5A SSR1 SGK1 HSPA13 MSR1 HSP90B1 PRPF6 ZNF711 TDRD9 CYTH4 PLXNC1 PPT1 GPD1 EVL RASL11B PHOSPHO1 ABLIM3 PDIA6 ABCG1 CHTF18 GBP1 AKR1A1 GSN ARHGAP26 C21orf58 ABCG2 NLRC4 CISH ADAM15 CTSK PSMD11 SLC27A3 ACP2 WDFY1 HSP90AB1 GPT ANTXR2 ACBD3 SNX1 SYTL1 LYSMD3 PIK3R5 FOXN2 DMXL1 MCEMP1 CANX LMO2 MSH2 TIPE2 ESYT2 SOX4 PSTPIP2 TGFA SLC7A7 BDH1 ENTPD1 FAM111B FLOT1 NDUFV3 COG4 FCGR1A SLC7A5 C3 FAM13A PDCD4 CYP27B1 GMFG AARS1 NR1H3 TRERF1 LTA4H PLEKHM1 SCUBE2 MVB12B ERCC4 SARS1 TIMP3 TFPI RNF187 PLCL2 MS4A4A FADS2 ASF1B EDEM3 SASH3 RAB10 NQO1 TXNIP TMEM214 NUP210 KNTC1 SLC46A2 ZNF629 OXA1L STXBP5 SOX13 PLAA GOLM1 SUCNR1 CTNS NIPAL4 DGLUCY SLC33A1 SEC24C ACADVL TBL2 ADRA2B NCAPH AHRR HSPA1A GALNT12 PARP2 YWHAG APOL1 ENO2 POLE2 LHFPL2 CYP1B1 PACC1 KIF22 CD63 COQ9 SLC31A1 SIGLEC10 HYOU1 YPEL4 UNG LRSAM1 ZNF366 ZBTB21 ESR1 SDC3 ACO1 DHCR7 CRABP2 DPYSL3 ENDOD1 FANCE DHRS4 CHI3L1 LPIN1 RUSC2 DEGS2 AGTPBP1 HSPA5 ALPK1 MLPH CELF1 FCHSD2 ASNS CDKN1A PLS1 TOR3A YWHAQ PSAT1 SEC23B PTPN4 SMYD3 RPN1 CYGB RDH11 STIP1 CLU PHLDA1 PLIN2 ALOX15B PELO NIPSNAP2 MLLT6 SPIRE1 LITAF NQO2 ABHD4 PRXL2B SLC30A3 NOTCH3 IFITM10 INSIG1 ACTB KLHL6 SLC6A16 PRCP FABP3 KANK2 JAK3 GAPDH ADA

Column: elife-55692-fig5-data2.xlsx-Feuil1-hgnc_symbol
Caption: Differentially expressed genes in hk-MTB stimulated macrophages upon RIF treatment.FDR < 0.05
Genes (537): NCDN OGFRL1 PSMB2 GFPT1 ATP1B2 RAD54L SLC7A5 PLEKHM1 SLC33A1 IL18BP INPP5D ACP2 CAPZB NR1H3 OAZ2 FCGR1A PTPRM PLCL2 MMS19 CSF2RA CD36 NDRG2 KANK2 EPB41L2 POPDC3 DOK1 NCAPH CTSL PSTPIP2 PDCD4 KLHL6 POLE2 RIOK3 ADA M1AP CTSK VASH1 ALPK1 POR ME1 CTNS ADAM15 SLC8B1 PLS1 CRABP2 ZNF365 ARRDC4 TRERF1 LRP12 YPEL4 OXA1L MGST3 MTCL2 CHTF18 GALNT12 DNMT3B SGK1 NDUFV3 UBAC1 MCM7 FICD MICA MICAL1 ASF1B ERCC4 C11orf21 NOTCH3 ALOX15B SLC46A2 PHOSPHO1 ARHGAP15 POLD1 PSAT1 GSN GATM CAPN11 GNPDA1 RAB10 GPR141 CDKN1A NQO1 PTPN4 DYNC1H1 NLRC4 SPIRE1 MLPH PLK3 MSR1 GPD1 CLU GINS4 DGLUCY IMPA2 GSR BCL2A1 LACC1 ABHD5 DYNLT2B ACP3 EML3 ACADVL WDR74 OSGIN1 ACACB PCK2 TFDP2 HYOU1 UQCRC1 CTSS ZNF697 AMPD2 SIGLEC7 ACSF2 AP1M2 LOC102723475 YWHAG CNIH1 COMMD1 CHI3L1 DHRS4 MYBPH CERS5 PACC1 TUBA1A EDEM3 CD59 TSPAN32 HHAT ZNF618 DTL PGM2 FLOT1 CALR CD180 HCK CCT3 KNTC1 SLC6A16 PPP1R15B RNF144B SUCNR1 GANC PSMD11 CTSH CYP27B1 TCEAL4 HSPA13 ESYT2 STIP1 CAT KCTD15 TGFBR2 DPYSL3 ROGDI PLA2G15 PDIA6 SLC16A6 SLC30A3 CPED1 GLT1D1 EPB41 TXNIP SLC7A11 RDH11 MGLL CARMIL3 FKBP5 JAK3 PTPMT1 ABCC1 NQO2 PLAU VMA22 PRCP PPIH BDH1 SLC25A20 SLC7A7 MSH2 KIF3B MUS81 HSPA1A MANF TDRD6 MNDA TDRD9 MFSD2A CELF1 TXNRD1 PDIA4 SPATA13 KDM5D SMYD3 LITAF FASN CDCA5 ALOX5AP TMEM214 DRAXIN ACAA2 SLC27A3 SNX20 MVB12B PRR11 NRCAM USP6NL KIF22 CA2 NFE2L1 NDUFS6 SIGLEC10 MAGT1 NPLOC4 SLC5A3 FCHSD2 TOR3A MPND PRXL2B CPM FADS2 COG4 VWF GBE1 SAMM50 SOX4 INSIG1 TBC1D2B RUSC2 SLC51B PHLDA1 GLIPR2 GBP1 APOL1 TMEM114 TIMP3 ARHGAP5 COQ8A TBL2 SLC39A11 DNAH1 SEC23B PGM5 RB1 OXNAD1 FLOT2 PARP2 FABP3 ANTXR2 JAML EVL SEC24C GOLM1 TLK1 MLH3 SYK DTNA SLC6A7 PLIN2 C3 ENTPD1 ARF4 ITGAL RAB20 ADAP2 TMEM135 WDFY1 CHUK GAPDH BCL7C CALCOCO1 STXBP5 HSP90B1 ST6GAL1 ABLIM3 PARP1 PELO NTHL1 ARHGEF28 LRP8 SASH3 IRAK1 GCLM ERCC1 TNFRSF21 SSR1 TFPI CSPG5 SEC24D PPOX PPT1 C21orf58 NAGK NFAM1 AHRR PTAFR SMC2 CSF1 FKBP15 ATF5 SYNGR1 ACAT2 ELOA DNAJB9 IGFBP6 AARS1 ASNS DAPK1 ARHGEF6 CPEB1 TP53I3 SYP NEK6 SLC25A30 NUMB GCHFR ARHGEF17 FOXN2 IFITM10 BBS10 ZNF629 RCBTB2 TENT5A DHRS4L2 DMXL1 TMED2 ADRA2B CHD2 ATAD2 GJB2 LDLR ELOVL5 KATNAL1 NCF2 LTA4H ABCG2 IST1 ZDHHC19 HVCN1 ABCG1 NRROS ELP2 GOLGA3 SDS ALDH1L2 SLC35F6 UNG RRAGD SLC8A1 MRNIP DNAJA4 ZNF366 CD63 ACO1 TOX4 SACK1G TMEM126B LHFPL2 SDC3 E2F2 ORAI2 COQ9 PLAA ENO2 HS6ST1 ASPH AKR1A1 DESI1 MCM4 LRSAM1 TTC9 PIK3R5 VSIR PRPF6 TSPAN17 SDC1 PLXNC1 RASL11B CES1 CANX PADI2 PLD2 DDIAS MS4A4A ACBD3 SH2D3C PARVG CISH SNX1 NUDT16 LPIN1 MAP3K5 UCP2 PRKCD FLNB NADK CYB5A SLC29A1 MCM10 ARGLU1 NIPAL4 ENDOD1 VCP ESYT3 KANSL3 XBP1 RAP2A SLC16A10 IFI16 SLC39A13 PTPN22 SOAT1 STOX2 THOC5 CNIH3 WTAP NIPSNAP2 CYTH4 CDCA7L SLIRP SLC30A5 ACSL3 CAPG NANOS1 AGTPBP1 DUSP6 FAM13A ACAA1 DHCR7 KIF18B SLC25A4 TPD52L2 MCM5 ARHGAP26 MLLT6 DDX11 MYD88 TIPE2 RUNX1 LYSMD3 GPAT2 MTMR1 CORO1A DEGS2 CYP1B1 C2orf92 FAM111B SLC2A3 PDIA3 SLC1A4 STRAP RPS6KA2 ATXN1 DNASE2B TCF19 SLAMF8 MMP12 STARD4 SEC61A1 HSPA5 ACADSB ARAP1 NDUFV1 HK3 USP13 TARS2 OBSL1 PBXIP1 SLC44A2 AKAP5 SCUBE2 NUP93 H6PD RABEPK SYVN1 SLC1A7 BASP1 SNX9 SEMA7A MBOAT1 AKAP11 MCEMP1 NDUFB6 B4GALT5 SKA2 MCM3 SEMA6B PSTPIP1 ESR1 TACSTD2 SOX13 SIRPB2 GMFG MCM2 BCAR3 PRRC1 LGMN FANCE ENGASE GCA XPOT GPT SYTL1 HTRA4 ALDH5A1 RTN1 ZNF711 CTSB SLC31A1 SCD PSMD1 CYSLTR1 RPN1 USP4 ZBTB21 MIS18BP1 DDX1 UGDH FAM20C RNF187 NUP210 MINK1 C5AR1 MAP3K11 CYGB GREM1 ARHGAP25 ABHD4 SLC51A DGKG YWHAQ LMO2 TGFA SERPINE1 ACTB HSP90AB1 RNF167 AOAH
